Paper: PMC11296347
Gene lists read by software from the paper's tables and supplementary files (Rummagene). Names were converted to human gene symbols, whatever the organism studied; row order is not kept.

Column: sciadv.adp0443_sm.pdf-6-TP53
Genes (6): APOE ATF4 EIF2AK3 MLXIPL MYC STEAP3

Column: sciadv.adp0443_sm.pdf-8-TP53
Genes (17): AHR APOE ATF4 BMP10 EIF2AK3 IL4 IL5 KLF6 MEF2D MLXIPL MXD1 MYC MYCL STEAP3 TP63 UCP1 USP8

Column: sciadv.adp0443_sm.pdf-8-CLUH
Genes (16): ATG5 CAMK2D CYP1B1 ELOVL3 FUT8 KLF6 LATS1 MAFA NDST2 SCGB3A2 SQSTM1 SRF TGFBR2 TRHR ZFP36 ZNF106
